Paper: PMC12000545
Source: Rummagene, which extracts columns of genes from supplementary tables. Genes are given as human symbols even where the study used another organism, and not in the table's order.

Column: 41598_2025_Article_97686.nxml-Table_4-Function
Genes (8): ATP5PF F10 F2 F3 F5 F7 F8 F9
